Paper: PMC11175831
Gene lists read by software from the paper's tables and supplementary files (Rummagene). Names were converted to human gene symbols, whatever the organism studied; row order is not kept.

Column: 10-1055-s-0044-1787301.nxml-Table_3-ALK_fusion_partner
Genes (7): HIP1, DAB1, KLC1, KIF13A, XDH, KCMF1, KIF5B

Column: 10-1055-s-0044-1787301.nxml-Table_4-Gene
Genes (5): FANCL, BRCA2, SLX4, RAD50, BRCA1
